Paper: PMC10667097 (part 6 of 6)
Gene lists read by software from the paper's tables and supplementary files (Rummagene). Names were converted to human gene symbols, whatever the organism studied; row order is not kept.

Column: 41589_2023_1392_MOESM11_ESM.xlsx-Extended_Data_Fig_5c-293T_cells_treated_with_MZ1_compared_to_DMSO_control_SBMs_with_CV_15_were_filtered
Caption: **Source data**  Statistical source data
Genes (14): KLHDC3, RACK1, LRRC14, FEM1C, APPBP2, KLHDC2, FEM1A, ZYG11B, LRR1, PRAME, FEM1B, KLHDC10, ZER1, VHL

Column: 41589_2023_1392_MOESM11_ESM.xlsx-Extended_Data_Fig_5d-293T_cells_treated_with_ferric_ammonium_citrate_FAC_compared_to_PBS_control_SBMs_with_CV_15_were_filtered
Caption: **Source data**  Statistical source data
Genes (25): FBXO3, FBXO33, FBXO30, FBXO45, FBXW7, FBXO9, FBXO38, BTRC, FBXL17, FBXO21, FBXO7, FBXO22, FBXO5, SKP2, FBXO42, FBXW2, FBXL18, FBXO31, FBXL14, FBXL15, FBXL5, FBXO11, FBXO28, FBXL3, FBXO25

Column: 41589_2023_1392_MOESM11_ESM.xlsx-Extended_Data_Fig_5e-K562_cells_treated_with_TNF_compared_to_PBS_control_SBMs_with_CV_15_were_filtered
Caption: **Source data**  Statistical source data
Genes (21): FBXW5, FBXW11, FBXL12, FBXO42, FBXO22, FBXO11, FBXW2, FBXO5, FBXL20, FBXO3, FBXO6, FBXL18, FBXO9, FBH1, BTRC, FBXL15, FBXO7, FBXO45, FBXO33, SKP2, FBXO21
